Paper: PMC11055243
Gene lists read by software from the paper's tables and supplementary files (Rummagene). Names were converted to human gene symbols, whatever the organism studied; row order is not kept.

Column: 40478_2024_Article_1764.nxml-Table_2-Gene
Genes (8): GLDN, PMP2, LAMP3, CILP, DPT, FGF7, MEOX2, TMEM119

Column: 40478_2024_1764_MOESM15_ESM.tsv--Gene; 40478_2024_1764_MOESM19_ESM.tsv--GeneID
Genes (38): CD3D, IL2RB, CD48, PAX6, DPT, LAMA3, CILP, IGF1, CCL21, COMP, GREM1, CCL8, SVEP1, RARRES1, LRRC15, GPR68, JCHAIN, LAMP3, FGF7, SULF1, HSD11B1, TMEM119, COL10A1, C2orf72, CD38, MEOX2, CCL19, RBP5, CD8B, PLA2G2D, KRT5, ST6GALNAC5, CLEC10A, CXCL11, CHRDL1, AMIGO2, FNDC1, CCL2

Column: 40478_2024_1764_MOESM17_ESM.tsv--Gene
Genes (102): PAX5, SLC24A2, ANGPTL1, LTB, LAX1, CXCL11, SIGLEC6, STAC, COL10A1, HEPACAM, KRT7, TMEM119, LAMP3, FMN2, PMP2, TNNT3, CYP4F11, PLA2G2A, DES, CD48, GFAP, ADRA1A, PKHD1L1, GAP43, MUSK, CCBE1, P2RY10, GPR68, CCL2, CNTN2, CYP4F3, ST6GALNAC5, FCRL1, SVEP1, KLRB1, SULF1, CD3D, SCNN1B, TDO2, PAX6, GREM1, CLEC10A, JCHAIN, LOXHD1, CD38, OR7A5, ATP1A2, ITIH2, DPT, MOG, TBX5, MEOX2, VWDE, TLR10, CILP, FNDC1, CD8B, MAPK4, AMIGO2, TNFRSF17, RANBP3L, GPBAR1, RIC3, SLC52A3, PLA2G2D, SCG3, CCL19, CCL8, RARRES1, KRT5, RBP5, RASSF6, CHRDL1, GLDN, TNFSF11, SLC38A11, EGFL6, STAB2, MS4A1, IGF1, C2orf72, PPBP, SLC12A3, RGS13, COL6A5, FOXC2, LAMA3, LRRC15, ZIC2, COMP, NPY1R, CD79A, HSD11B1, CD1C, CCL21, FGF7, P2RY14, RSPO3, SNCB, TUBB1, IL2RB, LGI1
